Paper: PMC7103217
Source: Rummagene, which extracts columns of genes from supplementary tables. Genes are given as human symbols even where the study used another organism, and not in the table's order.

Column: main.nxml--Gene
Caption: alecto TLRs were also subjected to pair-wise analysis with human, bovine and mouse TLRs (**Table 3**)  Similarity of P. alecto TLRs to human, bovine and mouse genesTLR1TLR2TLR3TLR4TLR5TLR6TLR7TLR8TLR9TLR10TLR13
Genes (10): TLR1, TLR10, TLR2, TLR3, TLR4, TLR5, TLR6, TLR7, TLR8, TLR9
